Paper: PMC11669947 (part 1 of 2)
Source: Rummagene, which extracts columns of genes from supplementary tables. Genes are given as human symbols even where the study used another organism, and not in the table's order.

Column: JCSM-16-e13672-s001.pdf-2-AL732437_1
Genes (28): ANXA8, APOBEC3H, BTLA, C4BPB, CCL4L2, CD69, CLNK, COXFA4L3, CRYBG2, CXCR3, DTHD1, EBI3, GCSAM, GSDMA, ICOS, LCN15, LOC102723407, LOC102724971, MTUS2, MZB1, SDS, SHISAL1, SUCNR1, TMIGD3, TNFRSF13B, TRPV4, WNT10A, WNT2

Column: JCSM-16-e13672-s001.pdf-16-BEAN1-AS1
Genes (26): ANXA8L1, APOBEC3B, ARRDC5, BEST4, CBS, CCL16, CD19, CFAP276, CHI3L1, HTRA4, IL21R, IPCEF1, MATN4, NPAS1, OLR1, RAB39A, RHOH, SDR42E1, SLC7A4, SYT3, TMPRSS13, TNFSF15, TNNT2, TTC22, ZC3H12D, ZNF831

Column: JCSM-16-e13672-s001.pdf-17-CASP12
Genes (24): ADH1A, C8orf88, CD40LG, CPZ, CYSRT1, FGF21, GPR55, KISS1, MT1F, NCR3, NUDT10, PATL2, PNMA3, PRSS35, SACK1F, SLC27A2, SP140, SUMO4, TSPAN10, UBASH3A, UNC80, VTCN1, VWA5B1, WDR93

Column: JCSM-16-e13672-s001.pdf-20-MESTIT1
Genes (24): AGBL2, ANKDD1B, CCNA1, CD101, CD86, CD8A, EGR2, GZMH, HS3ST3A1, KLRB1, LILRB4, LTK, MEI1, MPL, P2RY12, PAQR5, PKHD1, PLCH2, POU5F2, SLC24A2, TNFSF8, TSPEAR, WNK3, ZNF804A

Column: JCSM-16-e13672-s001.pdf-24-WWC2-AS2
Genes (26): ACP3, ADCY8, C2, CCDC170, CCL5, CCR2, GBP1, GZMM, HLA-DOB, HLA-DQB2, IRX1, LPAR4, LYPD3, MAP3K21, MARCO, METTL27, MYL4, PLAAT4, PTPN7, RNASE6, SHD, SLAMF7, STPG3, VNN1, ZBP1, ZC2HC1B

Column: JCSM-16-e13672-s001.pdf-25-MIR4785
Genes (23): ABCA4, ACP5, C3orf80, CD180, CD300C, CD300LB, CYP2B6, CYP2D7, DNAH14, FAM90A1, FHAD1, GPR156, HCST, HSD17B3, IFI30, IRF8, ITGB8, LPAR5, LYPD1, MATK, MOXD1, NAT1, TMEM225B

Column: JCSM-16-e13672-s001.pdf-26-AL353807_2
Genes (25): ARL11, B3GAT1, BCL11A, C10orf67, C1QA, C8orf48, CCDC74B, CENPM, FAM227A, FGFR2, GPR18, HASPIN, HLA-DOA, ITPKA, KCNIP1, MSR1, PDE6G, PIP5KL1, PLA2G5, PLA2G7, RGS13, SCML4, TMEM139, TMEM232, XCR1

Column: JCSM-16-e13672-s001.pdf-28-CD52
Genes (26): CHD5, CPNE5, CTSW, DUOXA1, FCER2, FUT2, HLA-DQB1, IL2RG, LMTK3, MS4A1, MYH8, PPP2R2B, PRRX2, RFX8, STX1B, TASL, TCF23, TNFSF14, TNN, TRIM46, WHRN, XKR6, YPEL4, ZMYND15, ZNF572, ZNF676

Column: JCSM-16-e13672-s001.pdf-29-AC010186_4
Genes (29): ARMH1, BCL2A1, CCL2, CD163, CD5, CD6, CLDN14, CLEC10A, CST7, CSTA, ENHO, ERP27, FMO1, GBP7, HAP1, KLRC4-KLRK1, KLRK1, LCK, PENK, PLEK, PRUNE2, PSMB8, PSMB9, SH2D2A, SHANK1, SIGLEC16, SLC44A3, SVOP, TMEM200C

Column: JCSM-16-e13672-s001.pdf-31-AC020656_1
Genes (29): ADTRP, APOBEC3G, BCL2L14, C1QTNF4, C3AR1, CD3D, CLEC18B, CPA4, CYP21A2, CYP7B1, DERL3, DNAAF11, DOK2, EPSTI1, FCGR3A, GNGT2, HJURP, HMSD, HTR2B, IKBKE, IL17B, ITGB7, MS4A14, MS4A6A, NOD2, PPM1E, S100A3, TLR8, ZNF625

Column: JCSM-16-e13672-s001.pdf-32-CD4
Genes (34): ADAP1, APOL4, BATF2, C16orf54, CARMIL3, CASS4, CD28, CD48, CD53, CD84, CLEC12A, COL14A1, DEPDC4, FBXO27, GPR65, HLA-DMB, HLA-DRB1, IFI6, IL10RA, IL2RB, LCP1, LRRC43, MYBPH, NCKAP1L, NEFH, PANO1, PHF21B, RBP5, RND1, RUBCNL, SIGLEC9, SNAI1, TWIST1, TYROBP

Column: JCSM-16-e13672-s001.pdf-33-RALY-AS1
Genes (25): ASCL5, BRINP1, C2CD4D, CD1C, CDHR1, EMB, F13A1, FCHO1, GPR132, HLA-C, HLA-F, ITK, MAPK15, MYH3, NRIP3, PTK6, RAB36, RUNX3, TAP1, TIGD4, TIPE3, VCAM1, ZCCHC18, ZDHHC22, ZNF215

Column: JCSM-16-e13672-s001.pdf-34-AL390879_1
Genes (35): AIF1, APOL1, ASPN, BLNK, BTN3A2, CARD11, CD209, CD96, CPXM1, CTSS, DGKB, DIRAS1, DOCK2, EVI2B, GFRA2, GIPR, HLA-B, HOXA1, IQGAP2, ITGA4, KCNA6, KLRD1, LAPTM5, LILRB1, NKG7, NME5, OTOF, PTHLH, SACK1D, SASH3, SCIN, ST8SIA2, TKTL1, TMEM200A, VSIG10L

Column: JCSM-16-e13672-s001.pdf-35-LINC00865
Genes (30): ADRB1, ANO9, C4A, C5orf58, CCDC15, CD33, CD74, COL19A1, CYBB, CYTIP, DRAXIN, E2F7, ECT2L, FOLR2, GDF15, GNA15, IFIT3, JPH3, KIAA1755, LRRTM2, MPEG1, P2RX7, PTPRC, RTP4, SLC22A15, SPON1, THBS4, TMEM229B, TYMP, WSCD2

Column: JCSM-16-e13672-s001.pdf-36-TNFAIP6
Genes (32): APOBEC3C, ARHGAP30, ARL4C, ATAD3C, B2M, B3GNT7, C16orf89, CCDC150, CD163L1, CLEC4E, ELOVL3, FOLH1, GCSAML, GPBAR1, HLA-A, IKZF1, ITGB2, KIAA1549L, LAD1, LAIR1, LRFN1, LRRC4C, OGN, RASAL3, RPRM, SIGLEC1, SIK1, SOCS1, TESMIN, TMEM236, TNFRSF13C, UBE2L6

Column: JCSM-16-e13672-s001.pdf-37-NUDT11
Genes (27): AFF2, ARHGAP8, BTK, C1orf105, CD14, CD68, CRISPLD1, DCLK1, FCER1G, FYB1, GCNT1, GPR137B, IL1RN, ITGAL, MRC1, MYO1G, NICOL1, OTULINL, PRG2, PSTPIP1, PTPRCAP, RAB42, RUMY1, SLA, SLC19A3, SMPDL3B, ZNF578

Column: JCSM-16-e13672-s001.pdf-38-TNFAIP8L2
Genes (30): ALOX5AP, APOBEC3D, BDKRB2, CAPG, CARMIL2, CCR1, CHRNA1, CLIC3, CORO1A, CTSK, CYSLTR1, DMRT3, DNAH5, HLA-DQA2, ICAM1, KLHL35, MAP1A, MGP, OAS1, PCBP3, PCK1, PIK3AP1, PIK3R5, SCN5A, SECTM1, SNX10, TCAF2, THY1, TNFAIP8, WDFY4

Column: JCSM-16-e13672-s001.pdf-39-Z99774_1
Genes (25): ACTC1, ADAP2, BTN3A3, C6, CCDC8, DENND1C, FGD2, FGF7, GBP2, HLA-DRB5, IGSF6, IL2RA, IRF5, ITGAM, LILRB5, LSAMP, MXRA5, PARVG, PIK3CG, QPCT, RASGRP1, STEAP1, SUSD3, TAFA2, VASH2

Column: JCSM-16-e13672-s001.pdf-40-C12orf60
Genes (30): ADA2, ATP13A4, BANK1, BIRC3, C1R, CD83, CENPK, CFP, CR1, FBP1, FCGR2B, GPR34, HCAR2, IGSF22, JHY, KCNK3, MYRF, NCS1, NFAM1, NLRC5, PTGES, RAET1E, SLC6A12, TMEM176B, TRAM1L1, TRIM9, TWIST2, VAV1, WNT10B, ZFP69B

Column: JCSM-16-e13672-s001.pdf-41-AC025048_4
Genes (40): ACTL10, AIFM3, ANKRD61, BTN3A1, C7, CAPN9, CBY3, CCDC89, CDS1, CETP, CIDEA, CIMAP1B, CLDN23, DBH, DENND2D, DEPDC1B, DIAPH3, E2F2, FAM171A2, GNAT2, GRIN2D, HDX, HLA-DMA, HLA-G, IGSF1, IRF1, ISG15, LILRA6, NELL2, NHERF1, NUF2, PEAK3, PLAAT5, PRG4, RANBP3L, SCTR, SELPLG, SH3BP1, SLC7A10, ZNF681

Column: JCSM-16-e13672-s001.pdf-42-SERTAD4-AS1
Genes (32): ADGRB1, APOL6, ARHGAP15, CDCA2, CYTH4, EGR3, GBP4, HFE, IFI27, IFI27L2, JAK3, KCNN4, LCP2, LGI2, LHFPL1, LRRC17, MICB, MYB, MYBPHL, NHLH2, OSCAR, P2RY13, PCOLCE2, PNMA8A, PRSS12, PYCARD, RAC2, SIRPB2, SLC29A3, TBXAS1, TMEM132E, TMEM176A

Column: JCSM-16-e13672-s001.pdf-43-ART4
Genes (29): ADAMTS14, CCRL2, CD44, CLMB, CSF1R, EMILIN2, GALNT17, GBP3, HCLS1, ISG20, LEF1, LY75, MC1R, NCF1, NMUR1, PHYHIP, PIM2, PLA2G4A, PSD4, PTAFR, RARRES1, SDC1, SLC37A2, SLC41A2, SLCO1C1, SPN, SYK, TBC1D10C, ZNF396

Column: JCSM-16-e13672-s001.pdf-44-THEMIS2
Genes (26): ABCC3, ADAM28, ADIPOQ, APOC1, BTN2A2, C1S, CCDC80, CHST11, CLEC7A, CP, CRIP1, GYG2, H2AC25, HOXB5, HPGDS, KRT80, MYMX, NCF2, NLRP2, PLEKHD1, RGL1, TACR1, TIMP1, TMC8, TRARG1, TSKS

Column: JCSM-16-e13672-s001.pdf-45-FCGR2A
Genes (27): APBB1IP, APOBEC3F, C3, CA13, CACNA1E, CAMK4, CDK18, COL9A2, DEF6, EDA2R, FNDC1, LBX2, LGALS12, LGALS3BP, LRRC70, LUM, OLIG1, PCARE, PCED1B, SLC17A9, SYT17, TMEM119, TSPAN11, VEPH1, XG, XPNPEP2, ZBTB32

Column: JCSM-16-e13672-s001.pdf-46-AL031432_3
Genes (33): ABRACL, AHNAK2, AKR7A3, ATP8B4, C1RL, CDC7, CHRDL1, CLDN22, CNIH2, COTL1, DOCK10, EPS8L2, FAM180B, FBXL16, FCGBP, FGL2, GRAP2, GSC, HSD17B13, HSD17B14, LILRB2, NRCAM, OMD, RENBP, RYR2, SEL1L3, SHTN1, SLC7A7, SPI1, TXNDC5, VENTX, WAS, WEE2

Column: JCSM-16-e13672-s001.pdf-47-PRICKLE2-AS1
Genes (37): ADAM32, ADAMTS2, ADGRG2, ARAP2, ASB9, B3GALT2, BMAL2, CCDC74A, CCN5, CHL1, CLSTN3, CMKLR1, CSMD2, CTHRC1, CYP26B1, DACT2, ERBB3, FCGR2C, FNDC8, FUT7, GGTA1, HYDIN, IFI35, IRF9, KLHL6, LOX, OPRL1, PCDHB11, PLIN1, PTPN6, SERPINA1, SNCAIP, TDRD9, THEM5, TNFRSF11A, TNFSF9, TRIM17

Column: JCSM-16-e13672-s001.pdf-48-AC103858_1
Genes (35): APBA2, APOE, C14orf132, CIDEC, CLEC4A, FGF9, FUOM, FXYD2, GCH1, GPR68, HCK, ID2, IFIT2, IL18RAP, LEFTY2, MUSK, NCAM1, NFKBIE, NT5E, NTM, P2RX1, P2RX4, PARP14, PARP8, PDCD1LG2, PRR5, PRR5-ARHGAP8, PTPRE, SDK2, SLC47A2, SNX7, STAP2, TAGAP, TBX19, TPPP3

Column: JCSM-16-e13672-s001.pdf-49-HSD3B7
Genes (30): ASPHD2, CALB2, CD300LF, CRIP3, CSF2RB, DCST1, ECM2, EMP3, GALNT6, HK3, HSH2D, MS4A4E, NFKBID, NLRP3, PARP9, RANBP17, RBM47, RNASE1, RUNX1, S100A4, SLC67A1, SLC9A9, SLCO2B1, TAP2, TLR1, TLR2, TMEM169, TRAF3IP3, VSIG10L2, ZNF280B

Column: JCSM-16-e13672-s001.pdf-50-CHRNG
Genes (33): AKNA, ANXA1, C11orf21, C6orf132, CARD16, CDT1, CERKL, CFH, CILP, CXCL16, CYP27C1, FSTL1, GMFG, GPNMB, HUNK, IFITM10, JUNB, LYVE1, MCUB, MFAP2, NES, NPNT, PINLYP, PLCB2, PTGIR, RAB20, RBP4, RGS2, SERPINA3, SERPINB8, STXBP2, TMEM45A, UNC93B1

Column: JCSM-16-e13672-s001.pdf-51-EFEMP1
Genes (36): ADAMTSL1, ADRA2A, BIN2, CABP4, CCDC88B, CCN4, CD300A, COL1A1, CPVL, CPXM2, DRC12, DUSP4, DUSP5, FAS, FRMD1, GMIP, GPR153, GPRIN1, HACD4, HRH1, KCNAB2, KCND1, KCNK5, NEK5, P2RY14, PLTP, PRSS27, PTGER3, RHBDL1, S100B, SOX11, SYTL1, TF, TMEM35A, TOX2, WIPF1

Column: JCSM-16-e13672-s001.pdf-52-PCK2
Genes (33): ABI3BP, AK5, ALOX5, ANPEP, ARL4D, BBS12, BGN, BRIP1, CASP1, CD7, CORO2A, DPT, ELL3, FMNL1, GLIPR2, HELB, HERC5, HHAT, KCTD17, KLB, L1CAM, LIF, LMNTD2, MMP2, MPZL3, MSL3B, PTPRF, RAB32, RGS17, SLC15A3, SOCS3, TFF3, ZNF503

Column: JCSM-16-e13672-s001.pdf-53-COL1A2
Genes (37): ANKRD1, AOX1, ARHGAP36, C3orf52, C5AR1, CASP4, CCDC200, CCDC78, CCND2, CD247, CEP15, CGAS, CGNL1, EMID1, ESPL1, FAM107B, FOS, FSTL1, GATA6, GPR176, IL36R, KIF14, LPAR1, LRIT3, MLLT11, NECAB1, NTRK2, PITPNM1, PMAIP1, RAB31, ROBO2, RTN4R, S100A11, S100A2, STAT4, TSSK6, TTC39C

Column: JCSM-16-e13672-s001.pdf-54-AC010654_1
Genes (34): ADAMTS16, CDKN1A, CNN2, CTSC, CYBA, CYS1, DOCK8, DRAM1, ELAVL2, EPHB3, FBXO41, FERMT3, HNMT, ITGAX, KAZALD1, LST1, MED12L, MYOF, NCF4, PAQR8, PARPBP, PCDH18, PHOSPHO1, PRDM1, PRF1, RAB7B, RNF212B, SCO2, SLC4A8, TLR3, TNFRSF21, TRIM14, TRIM38, ZNF296

Column: JCSM-16-e13672-s001.pdf-55-LILRA5
Genes (37): ACKR2, C1QTNF3, C5AR2, CARMIL1, CCL21, CCN2, COL3A1, DCN, DGKI, DNM1, EFHD2, FAAP24, FBLN7, FCER1A, IL34, KCNMB1, L3MBTL4, LMO3, LOXL1, METRNL, MTHFD1L, NMI, OAS2, PERP, PRKAR2B, PTPRJ, RHBDL2, RMI2, RND2, RPP25, SCD, SRRM3, STK17B, TMED3, TNFAIP2, TSHZ2, XRCC4

Column: JCSM-16-e13672-s001.pdf-56-ZBTB7C
Genes (32): ADRA1B, ARPC1B, CADM3, CDON, CSF1, CXCR4, DAB2, DNASE1L3, ELOVL7, GPC3, GRIA1, IFI16, LGALS9, LGMN, LY75-CD302, MREG, MYD88, PCSK1N, PI16, PROCR, RAB38, RHEBL1, SCN9A, SCNN1B, SLC1A2, STMN3, TLCD5, TLL1, TRANK1, TRIM69, VGLL3, ZAP70

Column: JCSM-16-e13672-s001.pdf-57-DUXAP10
Genes (32): A1BG, ADAMTS6, AHR, APOL2, BOK, C9, CAMK1D, CLIC1, CYBRD1, DAPK1, EPHB2, FNDC4, GFPT2, GIMAP2, H4C9, HAPLN3, HGF, HS3ST3B1, IFIH1, IL18R1, JAML, LILRA1, MX2, PLEKHH2, PRR5L, PTGFRN, SARDH, SLAMF8, SRC, TRIM21, TSPAN32, VWA5A

Column: JCSM-16-e13672-s001.pdf-58-LINC00861
Genes (30): APOL3, ARHGAP45, CASP8, CCR7, CD248, CLIP3, CMTM7, DGAT2, DLGAP1, DOK1, FAM20A, GPX8, LRRC4, MFAP5, MICALL2, NABP1, NAIP, NGFR, NPL, PHGDH, PLEKHO2, PRKCB, RAB11FIP4, S1PR2, SFRP4, TMEM121, TMEM154, TRIB3, TRIM22, VIM

Column: JCSM-16-e13672-s001.pdf-59-PRDM6
Genes (37): ADCY7, ALDH3B1, ATP8B2, BEND6, C1QTNF7, CDO1, CKB, CTSZ, DOCK11, EPB41L3, HTRA1, INSRR, ISM1, KIF21B, LAT, LIPA, MAMDC2, MYO1F, NNMT, NRROS, PARP12, PCOLCE, PLCXD3, POU2F2, PPP1R18, PTTG1, RAC3, RAP2B, RPS6KA1, S100A10, SCAMP5, SERPING1, SYT15, TMEM106A, TMSB4X, VCAN, ZNF486

Column: JCSM-16-e13672-s001.pdf-60-ANXA2
Genes (34): ARHGAP9, CMA1, CMTM3, CNN3, CRHBP, CTXN3, EEF1A1, FRMD4B, GEM, GRIN3A, HLA-E, IFIT5, IGSF10, LTB, MAN1A1, MCTP2, MDK, MR1, PCDHB7, PDE10A, RELL2, RGS19, RHEX, RNASET2, ROBO3, SEZ6L, SPTLC3, TBC1D30, TMC6, TMEM37, TNFSF13, TRPM2, TRPV2, UAP1L1

Column: JCSM-16-e13672-s001.pdf-61-PIK3CD
Genes (34): ACTRT3, ARPC5, CENPE, EEIG2, ELN, ERAP2, FBXL13, FKBP11, GAS2L3, H2BC12, HAVCR2, HSPA6, IRF6, ITGA11, KCNQ1, LYN, MMP14, NEK8, NHLRC4, PLEKHA2, PLPPR4, PRSS36, RASSF2, SH3BGRL, SLC1A5, SLC49A3, TMEM107, TMSB10, TP53I3, TRABD2A, TRIM34, VAMP8, WDR76, ZNF214

Column: JCSM-16-e13672-s001.pdf-62-GABRE
Genes (33): ADAM12, ARL4A, CLIC2, CLMP, CNTN4, COLEC12, CYP3A5, DTX3L, KCNAB3, LILRA2, LRRK1, MMP27, MRAP2, NDC80, P3H2, PLXNB2, PNMA2, RAB37, RSAD2, S100A6, SAMD9, SBK2, SLC2A10, SLC6A16, SLFN13, SPIRE2, SRGN, SSC5D, ST8SIA1, TBX5, TIAM1, TIMP2, WDR17

Column: JCSM-16-e13672-s001.pdf-63-RIPK2
Genes (37): ACKR1, BMP7, BRSK1, CATSPERB, CTSG, DDAH2, DDX60, EMP1, FAM24B, FMO4, IDO1, IER5L, IFITM1, LACC1, LPXN, OAS3, OLFML1, PDE3B, PHACTR3, PHLDA1, PIPOX, PRPS2, PTGS1, RARRES2, RASSF5, RFX2, S1PR4, SNX22, SOD3, SP140L, ST8SIA4, STING1, TRAFD1, TUBA1A, ULK4, ZNF300, ZNF90

Column: JCSM-16-e13672-s001.pdf-64-CEP295NL
Genes (38): AKNAD1, APOBR, BASP1, BUB1B, CD37, CEP55, CLCF1, CLSTN2, COL25A1, CTSO, DNAAF4, FCHSD1, FCN1, FGD3, GADD45A, GDF11, GRK3, HRH2, IGFLR1, INPP5D, IRAG2, KIF18B, MEDAG, MFHAS1, MGST1, MYO15A, NUDT18, PSME1, SAMD9L, SPATA2L, SRPX, TGFBI, TLR6, TNFRSF14, TRERF1, TSKU, VSTM2L, ZC3HAV1

Column: JCSM-16-e13672-s001.pdf-65-OAF
Genes (36): AJUBA, ARSD, ATP2A3, CBR1, CBR3, CORO1B, DAP, DGKA, FBLIM1, FBN1, FLT3LG, GSDME, IL4R, IL7R, KCNK6, LCN10, LEP, LPIN2, NEU4, NRSN2, PDLIM4, PLAUR, PPIB, PROCA1, PSME2, PTGFR, RUNX2, SFRP1, SOX8, SP100, SPACA9, SRGAP2C, TCN2, TTYH3, TUBA1C, ZNF385D

Column: JCSM-16-e13672-s001.pdf-66-AC125611_3
Genes (33): APOBEC3A, ARHGAP25, BCAT1, CCDC88C, CHODL, DMXL2, DOK6, GABBR1, GAL3ST4, GALNT3, GNB4, JAKMIP2, KCNC3, LIMD2, LRP8, LVRN, MAFF, MMP19, MVP, OSTN, PDE6B, PPM1M, PRKCD, PRR7, SCPEP1, SIGLEC10, SLC25A22, SOHLH2, STAMBPL1, TLR4, TMEM132C, VWA2, ZNF57

Column: JCSM-16-e13672-s001.pdf-67-TRIM6-TRIM34
Genes (25): ANXA4, C2orf81, CD276, CD302, COL5A2, CTXN1, CUZD1, ENPP2, F2R, FOXP3, GALNT16, GRIA3, MMP16, MSC, MX1, NMRAL1, OLFML2A, ORAI2, PALM2AKAP2, PIERCE1, PLAC9, SDC2, SYNE3, TRAF1, TRAF5

Column: JCSM-16-e13672-s001.pdf-68-SHOX2
Genes (28): ADGRG6, ANGPTL6, ATP10A, CCL14, DTX1, EN2, FKBP10, GNG2, IL16, IL7, LHFPL2, LRRCC1, MEST, MXRA8, PAPLN, PLSCR4, PLXNB1, RNASE4, SAMHD1, SAT1, SEC24D, SULF1, TLDC2, TMEM98, TMPPE, TRIM47, TRIM74, ZNF382

Column: JCSM-16-e13672-s001.pdf-69-ELF4
Genes (37): C17orf58, CALHM2, CELSR1, CEP126, EHD3, ELOVL5, EPHA3, FBXO36, FN1, GPSM1, IL17RD, KLF16, KNL1, LGALS3, MDGA1, MERTK, MEX3A, MLKL, MMP11, PABPC5, PAK3, PIP4K2A, PLEKHA4, PLEKHG4, PRTFDC1, SELP, SHFL, SIRPB1, SLC12A7, SPHK1, TBC1D16, TCEAL7, TMEM51, TMEM86A, UBA7, UBXN10, WASF1

Column: JCSM-16-e13672-s001.pdf-70-AC012313_3
Genes (41): ABHD17C, ADORA1, ATP10D, C5, CABLES1, CCNB2, CHN1, CST3, DDN, DKK2, DNMT3B, DSCAML1, EBF1, FAM111B, FZD10, GNA14, GSDMD, GSTM5, ISLR, KCND2, KCNH2, LFNG, LSP1, MARVELD1, NLGN3, PAX8, PDGFD, PLP1, RAB8B, SCRN1, SERPINE1, SESN3, SFXN3, SLC8A1, SSTR2, SVEP1, TICRR, TMEM14A, TMEM35B, TRAF4, ZNF503

Column: JCSM-16-e13672-s001.pdf-71-AP3B2
Genes (35): ABCG2, ADD3, ALPK1, CD226, CLEC2D, CLEC3B, CMPK2, CTSH, DACT3, EML2, GAS7, GLMP, GNB5, HELLS, HERC6, ID4, IFITM3, MAP3K7CL, MID1, NHSL1, PAG1, PCDHA1, PCDHA8, PCDHAC1, PHETA2, PRKX, RAB27B, RPS6KA6, SLC38A1, SPIN4, SPON2, SRSF12, STAT6, TLNRD1, TNFAIP3

Column: JCSM-16-e13672-s001.pdf-72-C2CD2
Genes (35): ACOT7, ACSL5, AQP3, ARHGEF5, BTG3, CERCAM, CMTM6, CPA3, CSPG4, CTTNBP2, DUSP2, FEZ1, FOXD2, FREM1, GSN, HR, IGF1, IL33, JAM3, KIF7, LILRB3, MDFI, OLFML3, P3H3, RINL, SCARA5, SLC25A43, SLC2A3, SLC43A3, STX11, TGFB3, TMEM40, VAV2, VAV3, ZNF610

Column: JCSM-16-e13672-s001.pdf-73-SH3TC1
Genes (34): ADAMTS5, ARHGDIB, ARRB2, BST1, CCDC40, CDCP1, CEP152, CLEC11A, FBXO17, FST, FXYD5, GLI3, HHIPL1, KIF19, MAML2, MBOAT1, MFAP4, NMB, NPC2, PCDHA13, PCDHA5, PCDHAC2, PCDHB15, PLEKHA5, PYGL, RABGAP1L, SAMD5, SLC24A4, SLC38A5, SLC7A1, STK26, TGIF2, TPSB2, TTC7A

Column: JCSM-16-e13672-s001.pdf-74-PQLC3
Genes (34): ANG, ANTXR2, ARHGAP20, ASPM, CFAP91, CLDND2, CLIC4, CPM, CRYBG1, EGLN3, EVC, EVC2, FGF18, FMN1, GPR173, LASP1NB, MAL, NOVA1, PCDHA7, PHLDA2, PLA2R1, PODN, PVALB, QPRT, RCN3, SAMD10, SDSL, SLC25A48, SPATA13, STAB1, TMEM156, TOP6BL, UST, ZNF888

Column: JCSM-16-e13672-s001.pdf-75-TMEM71
Genes (38): ACOT4, ADAM8, BCL3, BEX4, CCDC152, CDH11, CORO7, CPQ, DPYSL5, FAT1, GADD45B, HELZ2, HPS3, JAZF1, KCNT2, LRRN4CL, MAP1LC3C, MEIS3, MT1M, PCDHA10, PCDHA12, PCDHA4, PCDHA6, PCDHA9, RBBP8, RNF212, SERPINB9, SFT2D2, SGCE, SLC35D2, STARD5, SUSD2, TBX18, TRIM5, TRIM6, TTC8, UGCG, VAT1

Column: JCSM-16-e13672-s001.pdf-76-AC134043_2
Genes (36): CADPS2, CD24, CFD, CLDN4, CNPY3, CYP1B1, DDX60L, DENND6B, DOK3, EFNA5, FAP, KIFC1, LIPE, MCTP1, MYCN, NEGR1, OSR1, PCDHA2, PCDHB9, PLSCR1, PLXNB3, PRELID3A, PROS1, PTGIS, RAB34, RIPK3, RTN1, SCIMP, SERTAD4, SOAT1, SRGAP1, STIL, TAGLN2, TGFB2, TRIM36, VASN

Column: JCSM-16-e13672-s001.pdf-77-DAPP1
Genes (37): ACRBP, ADIRF, ASF1B, C1QTNF5, CARD6, CYBC1, ECM1, EFS, EPHA7, FAM111A, FYN, GLT8D2, HEPH, IFITM2, IL17RA, INTS6L, LDAH, MARCKS, MFRP, NRK, NUMBL, OLFML2B, PABPC1L, PKD1L3, PNMA8B, PNP, PSD3, RERG, RPL22L1, SACK1H, ST14, TESPA1, THBS3, TLCD2, TNXB, WDR54, ZNF816-ZNF321P

Column: JCSM-16-e13672-s001.pdf-78-AMPD2
Genes (37): ABHD15, AKR1C3, CEBPA, COL6A6, CYB561, DHX58, EEIG1, ELOVL4, ETNK2, FJX1, GBGT1, ITGA3, ITM2A, LHFPL6, LURAP1, MAP3K8, MFSD1, MRC2, MRGPRF, MS4A2, MYADM, OSTF1, PARVA, PLEKHA6, PRCP, RAB3IL1, SH3BGRL3, SH3PXD2B, SRGAP2, TAPBP, TCEAL9, TNFRSF1B, TPBG, UCHL1, WWTR1, ZNF217, ZNF845

Column: JCSM-16-e13672-s001.pdf-79-AL355075_3
Genes (30): BST2, CAVIN3, CCDC169, CDC25B, CEP19, CMIP, CPNE8, CSDC2, DBN1, EDIL3, EFNA4, EHD4, FBXO2, GALNT12, GPC6, KREMEN2, LRRC1, MANF, NECAP2, NOTCH2, PLAU, PXDNL, REC8, SELENOP, SLC35F2, TGFA, TMEM178B, TNFSF10, XAF1, ZNF69

Column: JCSM-16-e13672-s001.pdf-80-AC026401_3
Genes (30): AGTRAP, AP1S3, CLEC2B, CNPY4, CSRNP3, CXCL14, DDR2, HSD11B2, HSD17B11, IER2, IGFBP4, LEPR, LRP1, NCOA7, NFKB2, NRP2, PKD2, PLCXD2, PLK3, PRDM8, PRRG4, PTPRD, SH3BP4, SHISA5, TCIRG1, TENT5B, TNS3, WDFY2, ZNF329, ZNF665

Column: JCSM-16-e13672-s001.pdf-81-OLFM2
Genes (31): AGPAT4, BACE2, CDC42BPG, CENPW, DSEL, EVA1B, FBXL2, FGFBP2, FGR, FTL, FUCA2, KCNC4, KCNE3, KLF4, LPAR6, MICAL1, MMEL1, MTMR11, NIPSNAP1, PCDHA11, PCDHB10, PIEZO1, SH2D4A, SPMIP4, SRPX2, STMN1, TFAP2E, TRPA1, VSTM4, ZNF497, ZNF525

Column: JCSM-16-e13672-s001.pdf-82-POLE2
Genes (37): ABHD2, ABI3, ABLIM1, ADAMTS7, ADH1C, ARHGAP22, AXL, C17orf67, CAPN6, CCDC71L, CMTM1, COL6A2, EMILIN1, HHEX, IL32, LPCAT2, MAN2B2, NRXN2, PAPSS1, PCDH7, PCDHB12, PCDHB14, PDIA3, PRKACB, SDF2L1, SHKBP1, SLIT3, SP110, SPC24, SPINT2, TBC1D32, TCF7, TRADD, TRIQK, UGDH, ZNF101, ZNF600

Column: JCSM-16-e13672-s001.pdf-83-GRN
Genes (35): ARHGAP24, ARSJ, BOC, CERS4, CHRND, ELMO1, ETV5, FBXL7, FKBP1B, GM2A, LYL1, NAALADL1, NAP1L3, OSBPL3, PCDHA3, PLXNC1, PTK2B, PTK7, RERGL, RGS6, RIN3, SDC3, SDK1, SLC16A4, SMAP2, SRGAP2B, SUSD4, TENM4, TGFBR3, TLR5, TM4SF19, USP18, VILL, ZEB2, ZNF813

Column: JCSM-16-e13672-s001.pdf-84-ARF3
Genes (30): ALDH18A1, BEAN1, CHN2, CLDN11, COL5A1, ENO2, HDC, HILPDA, IMPDH1, KLHL2, LDHB, LIMA1, MAN2B1, MATN2, MYO5B, MYO7A, PALM, PGM2, PPL, PSRC1, PTPN13, PTPRN2, SERP2, SLC60A1, SLFN11, TBC1D2B, TC2N, TRAM2, TSPAN4, ZNF85

Column: JCSM-16-e13672-s001.pdf-85-DUSP18
Genes (38): ADM, ADORA2A, AP1G2, BCAS4, CASQ2, CCDC13, CD200, DLGAP5, DNMT1, FSTL3, GPR160, ITGA9, LBH, LRRN3, MOV10, NEK11, NINJ1, NTRK1, PDIA4, PIM1, PLK4, PTGDR, RAB8A, RASGEF1A, RHPN1, S100A16, SERPINF2, SLC16A13, SLC7A11, SLCO3A1, SLITRK4, SMIM5, SOX12, SPA17, SPIN1, TBC1D9, TMEM79, ZNF559

Column: JCSM-16-e13672-s001.pdf-86-PRELID1
Genes (38): ANKRD44, BEGAIN, BTG1, CCDC169-SOHLH2, CD82, CELF6, CLVS1, CRACR2A, DACT1, DIRAS3, DUSP6, EZR, FANCD2, GRAMD2B, KCTD12, LPAR2, MBOAT2, NBPF14, NCAPH, NKD1, NLRC3, NMNAT2, PFKP, PPP1R3G, PRICKLE2, PRRT4, RTL5, SLC39A10, SOX5, TENT5A, TGFBR2, TKT, TPM4, TRPC1, ZFP36L2, ZNF439, ZNF521, ZNF8

Column: JCSM-16-e13672-s001.pdf-87-ANKRD65
Genes (39): ADGRD1, ADH1B, ADNP2, ARMC9, AZIN2, CDC14B, CHPF, COL8A1, CRABP2, CRMP1, DRC2, EDEM2, EVA1A, EXOSC7, GPSM3, IFT52, LAP3, LRCH2, MAP7, MGAT2, MYH10, PANX1, PDE8B, PPT1, PREX1, RAB27A, RAI14, RIGI, SELENOM, SHC3, SLC36A1, STK10, TES, TFPI, TMEM243, TNFRSF10A, TRPV3, TUBA1B, TYRO3

Column: JCSM-16-e13672-s001.pdf-88-CAP1
Genes (29): ALCAM, ANXA5, ARHGAP28, ATL3, B3GNT9, C1orf74, COL6A1, COL6A3, GAB3, GJA1, LCNL1, LOXL2, MAP9, MNDA, MSX1, NAB2, PIWIL4, PLCG2, PLEKHO1, RPL39L, SEC23B, SLFN12, SQLE, STARD4, TBC1D8B, TMC6, TPSAB1, ZMAT3, ZSWIM4

Column: JCSM-16-e13672-s001.pdf-89-BMF-AS1
Genes (38): ALDOC, ANGPTL2, ANKRD13D, ANLN, ATP6AP2, BICD1, C18orf54, CD47, CD81, CDC42SE1, DTX4, EIF5A2, GALNT7, GLB1L, GLDN, HMGCLL1, ITGB3, KCNH3, KIRREL1, KRT86, LAT2, NHS, OSMR, PARP4, PSAT1, RASGRP4, RFTN2, RIMS3, RPL3, SINHCAF, SLC5A9, STK32A, SWAP70, TAX1BP3, TSTD1, XBP1, ZC4H2, ZWINT

Column: JCSM-16-e13672-s001.pdf-90-SPSB4
Genes (36): AK4, ALDH1L2, B3GALNT1, CASP3, CBLN1, CCDC102A, CDC42EP5, CHFR, CKLF, F10, F3, FUT4, GAS1, GIMAP4, GINS1, GLCCI1, HAAO, HMOX1, HS3ST1, IL15RA, ITPR1, KANK2, LASP1, LTBP1, MAPK8IP2, MNMIP1, NHSL2, OXER1, PHLDA3, PHTF1, PPARG, PRXL2B, SCO2, TGIF1, TIFA, TXN
